Paper: PMC8965896
Gene lists read by software from the paper's tables and supplementary files (Rummagene). Names were converted to human gene symbols, whatever the organism studied; row order is not kept.

Column: fimmu-13-840935.nxml--Associated_gene
Caption: of 0.80. Subsequent permutation analyses indicated that 18 CpGs contributed significantly to the model (**Table 3**)  Predictor CpG loci capable of distinguishing PSC-UC from UCNINJ2SERPINB9DNAJC17OR51A7TRAPPC12/TTC15THUMPD1CYP4F22SOX6SNX19CUL2
Genes (9): SNX19, SOX6, CYP4F22, CUL2, NINJ2, SERPINB9, THUMPD1, DNAJC17, OR51A7
